Source: Rummagene, which extracts columns of genes from supplementary tables. Genes are given as human symbols even where the study used another organism, and not in the table's order.

Genes (16): BRCA2 BUB3 CDKN1A ERCC1 FANCC NUP98 POLB PPP2R5A PSMB1 PSMD10 PSMD9 PSME2 PSME3 RAD17 RANBP2 RFC1
Column: 1756-0500-6-90.nxml--Gene_symbol
Caption: and up regulation of MSH6 (DNA mismatch repair binding protein) in patients with FXS [**1**]  DNA damage/repair genes which overlap in both datasets with similar fold-change and direction of associationBRCA2CDKN1AERCC1FANCCNUP98PSMB1PSMD9PSME2PSME3RFC1BUB3POLBPPP2R5APSMD10RAD17RANBP2

Paper: PMC3637561
